Paper: PMC12150306
Source: Rummagene, which extracts columns of genes from supplementary tables. Genes are given as human symbols even where the study used another organism, and not in the table's order.

Column: pr4c00749.nxml-2-Protein_Name
Genes (12): UBQLN1, LGALS7, GSN, NCCRP1, KRT7, ITIH1, HP, SBSN, APCS, CTSG, KRT6A, KRT5
